Gene lists read by software from the paper's tables and supplementary files (Rummagene). Names were converted to human gene symbols, whatever the organism studied; row order is not kept.

Genes (21): PGM1 FUT1 NME1 MMP1 GPD1L PPIL1 PPAT MYC RIPK2 TKT MAD2L1 CCND1 CCNB1 CXCL1 CDH3 CDC6 PTTG1 SPP1 RRM2 CXCL11 CXCL3
Column: fpubh-10-860381.nxml--Unnamed_1
Caption: A total of 15**3**  Overall survival associated gene list in COAD from the training set (TCGA)CCNB1CCND1CDC6CDH3CXCL1CXCL11CXCL3FUT1GPD1LMAD2L1MMP1MYCNME1PGM1PPATPPIL1PTTG1RIPK2RRM2SPP1TKT

Paper: PMC9021388
